Paper: PMC8923658
Gene lists read by software from the paper's tables and supplementary files (Rummagene). Names were converted to human gene symbols, whatever the organism studied; row order is not kept.

Column: Table_1.docx-0-Antibody
Caption: (TdT), and EBVLMP1. The details of antibody dilution, clone, and company are given in **Supplementary Table S1**  Click here for additional data file
Genes (23): B3GAT1, KRT7, CD4, SDC1, CD163, MPO, BCL6, PECAM1, NCAM1, MIB1, SPN, CD7, KIT, TIA1, BCL2, TNFRSF8, CD5, CD34, CD8A, PAX5, FUT4, FCER2, MME
